Paper: PMC10606237
Gene lists read by software from the paper's tables and supplementary files (Rummagene). Names were converted to human gene symbols, whatever the organism studied; row order is not kept.

Column: gels-09-00796.nxml--Formulation_no
Caption: The descriptions of the formulations of the gels are given in **Table 3**  Compositions of edible gels with cranberry extractG1G2G3G4G5G6G7G8G9
Genes (6): BAG6, C6orf47, CLIC1, GPANK1, MSH5, PRB3
